Paper: PMC12680438
Gene lists read by software from the paper's tables and supplementary files (Rummagene). Names were converted to human gene symbols, whatever the organism studied; row order is not kept.

Column: 41556_2025_1814_MOESM3_ESM.xlsx-VANTAGE-Seq-Gene
Genes (6): TP53 SRSF2 ZNF318 IDH2 ZBTB33 ASXL1

Column: 41556_2025_1814_MOESM4_ESM.xlsx-qPCR-GENE_name
Genes (17): RPS7 RPL15 RPL6 RPL24 SC5D RPS18 HMGCS1 ACTB SQLE HBB GPX4 HMGCR BCL11A CYP51A1 RPL23 DHCR7 RPL5
